Paper: PMC7343700
Source: Rummagene, which extracts columns of genes from supplementary tables. Genes are given as human symbols even where the study used another organism, and not in the table's order.

Column: 11671_2020_3367_MOESM1_ESM.docx-3-Gene_Name
Caption: actin as a reference control. Primers used for quantitative RT-PCR were listed in Table **S4**  Additional file 1. Fig. S1–26 and Table S1–4
Genes (16): ATP6V0E1, ATP6V1H, CLCN7, CTSA, CTSB, CTSD, CTSF, GNS, LAMP1, LAMP2, MCOLN1, MFN1, MFN2, OPA1, TFEB, TPP1
